Paper: PMC9410966
Gene lists read by software from the paper's tables and supplementary files (Rummagene). Names were converted to human gene symbols, whatever the organism studied; row order is not kept.

Column: ABB2022-8645165.nxml--Subject; ABB2022-8645165.nxml--Case
Caption: extension systems are compared. The expected prediction accuracies of 11 cases are depicted in **Table 5**  Prediction accuracy results realized by the different extension models for both hands movementsLeft handC1C2C3C4C5C6C9C10C11MeanStandard deviation
Genes (7): C12orf57 C2 C3 C4A C5 C6 C9
